Gene lists read by software from the paper's tables and supplementary files (Rummagene). Names were converted to human gene symbols, whatever the organism studied; row order is not kept.

Genes (17): BRD3, CDC25A, E2F3, EPHA2, GNA13, H2AZ1, HNRNPF, IPO5, LPP, PHLPP2, QKI, RAP2C, SFPQ, YWHAG, ZBTB34, ZEB1, ZEB2
Column: 13205_2022_3225_MOESM2_ESM.xlsx-S6_Table-Unnamed_5
Caption: Supplementary file2 (XLSX 457 KB)

Genes (21): AFF4, CBL, CLDN12, GATAD2B, ITCH, JAK2, MYLIP, NAA50, NLK, PDE3A, PTEN, RC3H1, SHOC2, SMAD7, TGFBR1, TNPO1, UBE2V2, ZBTB20, ZNF638, ZNF652, ZNF800
Column: 13205_2022_3225_MOESM2_ESM.xlsx-S6_Table-Unnamed_10
Caption: Supplementary file2 (XLSX 457 KB)

Genes (17): ADSS2, ATP1B1, DACH1, EEA1, EZH2, FXR1, HIF1A, KRAS, MIER3, NR4A2, PPM1D, PTEN, RAB4A, RAP2C, SH3PXD2A, SLC38A2, VAT1L
Column: 13205_2022_3225_MOESM2_ESM.xlsx-S6_Table-Unnamed_15
Caption: Supplementary file2 (XLSX 457 KB)

Genes (45): ABL2, AKT3, ATXN7L3B, AXIN2, CAPZA2, CASK, CBX2, CCND2, CCNT1, CDC42SE2, CDK17, CPEB3, DNAJB4, ELL2, ETNK1, FGF2, FOXK1, MIB1, NUFIP2, NUP160, NUP50, OGT, PAG1, PLAG1, POU2F1, PRKAR2A, RAD23B, RIF1, SESTD1, SNRPB2, SNX16, STRADB, TAOK1, TBL1XR1, TMEM100, TNRC6B, TSC22D2, UBN2, UBR3, USP31, USP42, WEE1, ZFHX4, ZMAT3, ZNRF2
Column: 13205_2022_3225_MOESM2_ESM.xlsx-S6_Table-Unnamed_20
Caption: Supplementary file2 (XLSX 457 KB)

Genes (29): AGL, ARL6IP1, BTG3, DCUN1D5, ETF1, FMNL2, FRK, HYCC2, IPO7, MAP3K5, MYC, NUCKS1, OBI1, PBRM1, PRKAA1, PTAR1, PURA, RAP1A, RNF44, SUB1, TENT4A, TM9SF3, TMEM117, UBE2D3, VDAC1, ZFP36, ZFX, ZNF107, ZNF431
Column: 13205_2022_3225_MOESM2_ESM.xlsx-S6_Table-Unnamed_25
Caption: Supplementary file2 (XLSX 457 KB)

Genes (85): AFF4, BRD3, CAB39, CAPZA2, CBL, CCND2, CCNT1, CDC42SE2, CDH11, CDK17, CFL2, CPEB3, DACH1, DENND5B, DNAJB4, DNAJB9, DUSP1, EEA1, ELL2, ERRFI1, ETF1, ETS1, FGF2, FN1, GLI3, IFT74, IPO7, JAK2, JAZF1, JUN, KDR, LPP, MAP3K5, MIB1, MIER3, MSN, MYC, MYLIP, MYO5A, NOTCH1, NR4A2, NUCKS1, OSTM1, PBRM1, PDE3A, PPM1D, PRKAR2A, PTAR1, PTEN, PURA, QKI, RAP1A, RC3H1, ROCK2, SEC23A, SECISBP2L, SESN1, SESTD1, SH3PXD2A, SHOC2, SMAD7, SNX16, SOBP, TAOK1, TGFBR1, TIMP2, TM9SF3, TMEM100, TNPO1, TNRC6B, TSC22D2, UBE2D3, USP25, VAT1L, WEE1, WIPF1, ZBTB20, ZEB1, ZEB2, ZFHX4, ZFP36, ZFPM2, ZFX, ZMAT3, ZYG11B
Column: 13205_2022_3225_MOESM2_ESM.xlsx-S7_Table-Supplementary_Table_S7_The_functionally_associated_genes_and_their_interaction_results_from_GeneMANIA
Caption: Supplementary file2 (XLSX 457 KB)

Genes (86): AFF4, AGL, AXIN2, BRD3, CAB39, CAPZA2, CBL, CCND2, CCNT1, CDC42SE2, CDH11, CDK17, CFL2, CPEB3, DACH1, DENND5B, DNAJB4, DNAJB9, DUSP1, EEA1, ELL2, ERRFI1, ETF1, ETS1, FGF2, FN1, IFT74, IPO7, JAK2, JAZF1, JUN, KDR, LPP, MAP3K5, MIB1, MIER3, MSN, MYLIP, MYO5A, NOTCH1, NR4A2, NUCKS1, OSTM1, PBRM1, PDE3A, PRKAR2A, PTAR1, PTEN, PURA, QKI, RAP1A, RC3H1, ROCK2, SEC23A, SECISBP2L, SESN1, SESTD1, SH3PXD2A, SHOC2, SMAD7, SNX16, SOBP, TAOK1, TGFBR1, TIMP2, TM9SF3, TMEM100, TNPO1, TNRC6B, TSC22D2, UBE2D3, UBR3, USP25, VAT1L, WEE1, WIPF1, ZBTB20, ZEB1, ZEB2, ZFHX4, ZFP36, ZFPM2, ZFX, ZMAT3, ZNF800, ZYG11B
Column: 13205_2022_3225_MOESM2_ESM.xlsx-S7_Table-Unnamed_2
Caption: Supplementary file2 (XLSX 457 KB)

Genes (7): CCND2, FGF2, JAK2, JUN, KDR, NOTCH1, PTEN
Column: 13205_2022_3225_MOESM2_ESM.xlsx-S9_Table-Supplementary_Table_S9_Result_of_integrated_analysis_of_drug-gene_interactions; 13205_2022_3225_MOESM2_ESM.xlsx-S9_Table-Unnamed_1
Caption: Supplementary file2 (XLSX 457 KB)

Genes (10): CCND2, ETS1, FGF2, FN1, JAK2, JUN, KDR, NOTCH1, PTEN, ZEB1
Column: 13205_2022_3225_MOESM2_ESM.xlsx-S11_Table-Supplementary_Table_S11_Details_and_expression_of_109_non-clustered_miRNAs_targeting_top_10_hub_genes
Caption: Supplementary file2 (XLSX 457 KB)

Genes (52): AIM2, AMH, BLM, BRCA1, BRCA2, CASP5, CDKN2A, CDX2, CHEK1, CSF2, CST6, CXCL10, DNMT3B, DUSP9, E2F1, E2F2, ECT2, EPHB2, EZH2, FOXA2, FOXL2, HNF4A, HRG, IGFALS, IGFBP3, IRF5, ISG15, KISS1, LHX4, MME, MYO1A, NKX2-8, NR1I2, NRCAM, PAEP, PANO1, PDX1, PLAAT2, PLK1, RASL10A, SALL4, SEC14L2, SKP2, SLC39A4, SOX11, SYT13, TAT, TMPRSS6, TP73, TRIM15, VIL1, WNT7A
Column: 13205_2022_3225_MOESM2_ESM.xlsx-S12_Table-Unnamed_3
Caption: Supplementary file2 (XLSX 457 KB)

Paper: PMC9279521
